Gene lists read by software from the paper's tables and supplementary files (Rummagene). Names were converted to human gene symbols, whatever the organism studied; row order is not kept.

Genes (189): GJA5, MED12L, CDC6, GEMIN4, CCDC86, VARS1, CEP85, BYSL, OGT, ATP13A3, PIP5K1A, AKAP8, B4GALT1, ST6GAL1, DCAF12, FYB1, METTL13, PTGES, SLC1A5, TMEM109, AKAP13, CCKBR, GATA2, SRRT, ATXN2L, RACGAP1, CCND3, RBM14, RCL1, MTHFD2, DNMT3L, NLRP2, PTDSS1, DNMT3B, NUP98, MSRB2, STS, CHERP, ECPAS, SLC40A1, SDC2, SLC7A6, NOL10, CYP11A1, SOAT1, RHOBTB1, EHD4, DIRAS2, SLC35F6, HMOX1, CCR7, TRAF4, HAND1, NABP1, MRGPRX1, GDE1, NCLN, RBM47, PRRC2B, CARS1, TYRO3, LASP1, LYAR, SEMA3C, MED13, REEP1, TLE3, MAK16, PPRC1, MKI67, EAF1, MFN2, GCN1, LRRN1, RARRES2, SRCAP, PNP, PPP1R10, PIM1, DEPP1, TFRC, MIEF1, ADAM15, SLC4A2, SDC1, PPIF, PMM2, MBD3, MTIF2, USP5, RRS1, PKMYT1, MCM10, POLR3E, NAT10, FURIN, NLRP7, ZFHX3, EHD1, EP300, RCC1, KNL1, DPH2, BUB1, UTP20, OVOL1, ISL1, S1PR2, TSLIG3A, PSME4, RHOT2, DNM2, TRIP13, RANGAP1, DNAJA3, GATAD2A, NOL6, PGF, AGPAT5, CDK12, ERVW-1, IGFBP5, MUC16, HK2, NOP2, GYS1, FSCN1, CDX2, SLC7A5, RRP12, DLX3, TGFBR3, PMP22, GTSF1, AEN, DLG5, RYBP, SENP5, TRIP12, MIDEAS, TEAD1, MYBBP1A, BOP1, SNX8, SURF6, RP2, SMG5, RRM2, DHX38, GREM2, BAIAP2, RAB35, POLR1G, CA3, LMNB2, NCOA3, RNF168, GNPNAT1, CCNA2, DPPA3, TIGAR, CDCA4, LMO1, HCFC1, NID1, GABARAPL1, SESN2, FXYD6, GCM1, LRRC58, SP6, LETM1, TRIM55, UBR4, SLC1A3, TOB2, PRPS2, RHOG, RDH13, HEPH, RAB11FIP4, DDX54, CYP19A1, ITGB6, KNSTRN, GSE1, ILRUN, GABRP, PFAS
Column: mmc2.xlsx-Table_S1-Table_S1_Amnion_and_trophoblast_signature_genes_Related_to_Figure_1
Caption: (D) Left: RNA-seq analysis of human trophoblast and putative AME signature gene (**Table S1**)  Table S1. Amnion and trophoblast signature genes, related to Figure 1

Genes (500): PEAK1, ITPRIPL1, RNF182, UHRF1, LDOC1, AKR1C1, HECTD2, TPK1, ZNF827, RRP1, ZNF785, MAGEB16, MGST1, MAGEB2, IGDCC3, CDCA8, CTAGE8, TMEM191B, H2BC11, TMEM200C, ARHGAP23, LAMA2, SGK3, MAPK13, SLC1A4, PIWIL4, ZNF300, ZNRF3, ELF5, BUB1, ZBED2, EMB, RASA1, KATNAL1, PIF1, RNFT2, PLCB4, DRC7, MT-CO1, RBP5, CDX1, GAS2, TIMP4, CCND1, CCDC141, PCDHA3, MITF, LPAR1, ENPP4, NEFM, ACER3, FLI1, RRP8, RASEF, MT-CYB, HOMER2, CYP2C8, FOXM1, MPP7, ARHGAP28, NECTIN1, HAPLN1, NANOS1, PI15, DMC1, SOX9, FAM20A, RRP15, MACC1, CKAP2L, TRERF1, TSPEAR, IFFO1, ENPEP, F2RL1, AGL, UGT1A6, TRPS1, ZFAND4, MMS22L, EAF2, PHF19, HJURP, EIF5A2, PRKCQ, ZNF154, ATP8A1, CRYZ, RGS3, BRCA1, PLS1, MKI67, PIMREG, TNFRSF19, S100A14, WDR76, DLC1, GK, LBR, ITGB4, KIF11, EIF4E3, SIRPA, TBL1X, PCLAF, LYPD6B, GTF2H2, MFHAS1, SKA1, CMTM7, WDR72, PRR11, PRTG, ABCC4, LRP2, CIP2A, CYP2S1, RTKN2, DUSP23, PTTG1, GPR158, RGPD2, TACC3, CAPN13, DDIAS, SIGLEC6, KNL1, CDC20, RUNX2, CDCA7, MT-ND5, AKR1C3, SOX15, RARRES1, CHRM3, GTSE1, STK32C, TBX2, CCNA2, CENPA, EMG1, TGFA, CDRT15, CLDN10, TOP2A, UCP1, ARRB1, DLGAP5, RNF128, FBXW12, GPAT3, ALDH1A1, ABCA1, ZNF57, MAP10, MAP3K20, ERCC6L, FYB2, DUSP6, RRP7A, MCM10, SYN2, SLC44A3, ZNF680, DGKD, DEPDC1, NDC80, ZNF878, C1RL, CATSPER3, LOC102724594, TMSB15B, NCAM1, TEAD4, AGPAT5, PDSS1, NCAPG, CCBE1, PRPH2, KIF23, HMMR, DSCC1, KCNE3, PRKX, PCDHA4, PRTFDC1, KRT3, DIAPH3, CDK1, KHDRBS3, CELF2, TROAP, SSX2IP, PTER, CDC7, RRP1B, OSBPL3, SCML4, BCAT1, TPX2, SH3GL3, ECHDC3, HS6ST2, KLHL4, IRS1, ZNF90, TMEM131L, TMEM269, MAGEA12, GASK1B, ARHGEF28, PLK1, CDKN3, SPRR3, ADAM22, B4GALT6, IGFL4, TTK, SLC9A2, PRPS2, SIMC1, JCAD, LIN28A, SPEF2, HECW2, ARMC3, POU6F2, STPG4, SLBP, CTXND1, KCNQ4, NUDT12, KRT72, MT-CO3, LGALS9, RNF125, PRKAA2, SNRPN, TTLL7, EYA1, LYSMD2, PCDH7, ARL15, FABP5, HPDL, FAM111B, MCRIP2, LRRTM4, TP63, PEG10, CTAGE15, FBN2, LEAP2, SYT16, THNSL1, FSHR, SCN5A, BUB1B, SKA3, SLFN13, C5orf63, TMTC1, WDR90, VTCN1, ZMYND11, PRKAR1B, NQO1, CACNB2, CRACR2A, FHL1, PNPO, PODXL, CHAF1B, LYPD6, ENC1, MCOLN2, BICD1, DHTKD1, SYK, MAP3K21, BMP5, SLC7A11, TEX35, LRIG3, DLG3, COL1A2, SLCO1A2, TMC5, OXTR, PRICKLE2, PWP2, CASQ2, SLC28A3, CCDC34, MT-ATP6, MT-ND6, CSAG1, LBH, CDCA2, GALNT18, CD109, SLC15A2, NFATC2, LARGE2, SNAP91, CHPT1, UNC13C, DMKN, TTN, KITLG, SH3RF2, SACK1A, QSER1, LAMA1, CERS4, ABHD12B, C6orf132, SLC16A10, STEAP3, RRP36, PLP2, GATD3, CEP55, RANBP17, AJAP1, RIMS2, DCLK1, STK39, TGFB3, PIWIL2, SIGLEC5, KIF20A, BAG2, TMPO, ANKRD45, POTEF, GSTT2B, CENPF, CENPE, IQGAP3, CNTNAP2, NDN, RRP12, DYNLT4, SHCBP1, ABLIM1, CDC42BPA, KLK6, TIE1, RAB40A, RUMY3, NR0B1, RRP9, FRRS1L, GALNT14, AP1S3, TRIM2, DTL, SNTB1, CA8, NEK2, SLC45A3, OLFML3, RAB11FIP4, ACSL6, SULF2, CNN3, SLC9A7, SYTL4, ARHGAP11A, OR5P3, CDK6, CDHR3, MPV17L, GABRA3, ACSL1, PLCXD3, PTPRB, MAB21L4, KCNJ11, VSTM5, SPMIP5, TYW1B, SMTNL2, NLRP2, RNF43, CHST6, GTF2H2C, TNS1, PCGF5, KCNK1, MYBL2, S100A16, FRMD6, NRROS, ARHGEF6, ZNF415, CTDSPL, CTNNAL1, MT-ND1, S1PR3, PROM1, ALCAM, TRDMT1, PRIM1, MT-ND4L, COX16, UPK2, F2R, GAS2L3, MESP1, ADGRL2, SPAG5, KIF20B, MT-ATP8, CMYA5, TRIP13, RESF1, TMEM176A, RPE65, FILIP1L, EPB41L2, SLC25A12, TRPM6, FGFR2, FUT4, BARD1, ZNF578, STAMBPL1, ZNF589, RNF138, ASAP2, TIPIN, KIF4A, MYO16, CNIH3, COL19A1, MRAP2, HMGA2, RUMY4, TOR4A, CHEK1, IGSF1, GIPC2, MYEF2, RUMY1, SLC12A2, FAM111A, AK4, MT-CO2, BMP7, ASPM, E2F8, EPCAM, LYRM1, CDX2, DHFR, FGFBP1, DPP10, NBEA, ANLN, DNMT3B, TCF7, PDGFD, KIF2C, KIF18A, KIF15, KRT80, ZNF44, CLEC20A, MT-ND2, CHDH, SNRPD3, CCDC54, SLC34A2, ROR2, CXADR, IKZF1, ADORA2B, MT-ND3, LMNB1, CHAC2, DSG1, CCDC138, ZNF502, SACS, FAM86B1, NUF2, MT-ND4, CDCA5, ENTREP1, SAMD4A, NKX1-2, RAVER2, EID2, DGCR6, TUBB2B, DDAH1, MCCC2, ZFTA
Column: mmc3.xlsx-Table_S4-Unnamed_1
Caption: and STBs, similar to trophoblast organoids derived from primary villous placenta80,81 (Figure 6F and **Table S4**)  Table S4. Differentially expressed genes (DEGs), related to Figure 6

Genes (735): VNN2, GLCCI1, RGCC, DEPP1, LAX1, GRIP2, GSG1, ANKFN1, SYTL5, RNF222, GFPT2, IRS2, SERPINB9, NDRG2, GP6, PCDH1, AMIGO1, KCNJ2, RORC, POMC, ZMYND15, SPTLC3, KLHL38, ATP10D, ATG9B, FER1L5, SLC7A4, SEC14L4, PIK3AP1, STAT5B, PSG3, MAPK4, VIT, ARL4A, SDC1, C1orf115, TAC3, FDX1, BLNK, STING1, MFSD6L, C7orf57, ERVW-1, CHAC1, CLEC12B, RFLNB, B3GALT4, FAM131A, JUNB, GLDN, CCN2, CLMN, FAM43A, BATF, SYNGR3, MUC15, FCGR1A, PARP10, CRCT1, LY6G6C, GPR162, H2BC26, TACC2, PARP14, HR, ELK1, XAF1, CEBPA, H2BC21, IFI6, MYBPH, ZNF703, TGM5, NLRC5, CCNP, SPRY2, ARNT2, ERVFRD-1, UST, ATP6V0A4, MLC1, SLAMF7, HEXIM1, ACTC1, GSTA3, SDR42E1, NWD2, MORN3, SHANK2, CDKN2B, ARL4C, EFHD1, TRPV6, MLPH, CYP26A1, CKB, VTN, SPIRE2, UBE2QL1, H4C8, OTUD1, NPFFR2, CXCL10, SEMA5B, APPBP2, CSF3R, HSD17B1, KCNJ15, ITGB6, SLC38A11, OR2B6, NR4A3, CD248, CBLN2, OVGP1, LRRN2, OASL, PLAAT2, BIRC7, CADM1, PPM1D, ALPP, OAS3, MYL11, TGM2, FAR2, RNASE7, CD96, CA10, LRRC31, IL27, GARIN5A, NT5E, FBLN5, GPR160, ATP2A3, PSG6, NCMAP, RAP1GAP2, GIP, SLC15A3, MYRF, MYO1A, H2AC21, MISP, BACE2, LGALS9C, UNC5A, ERVV-2, OR2F1, ZBED1, TENM4, ETV7, RAB3B, PLLP, IL17C, ATP10B, LGALS9B, TRIM74, SORBS1, FBLN1, SIAH1, OTUB2, REN, ERVV-1, EMP2, WNT10A, SCEL, UNC5CL, MX1, C16orf54, HSD11B2, OAS2, TM4SF20, IFIT5, PSAPL1, HEATR9, POSTN, MYH6, RRAD, MISP3, TMEM86A, HAVCR2, EFR3B, PSG8, HSPB8, IL3RA, CHRD, NHLRC1, SLC24A2, C11orf91, IGSF5, MMP12, ACTA1, SEMA5A, ARHGAP42, ELOVL7, RSAD2, PGC, SULT2A1, MMP28, DTNB, H2AC8, SLC4A4, CFB, SUSD2, C10orf95, CITED4, SH2D7, RIPOR2, RETREG1, HEY1, H1-3, CAPN6, AVPI1, CST6, S1PR1, SH3TC2, SLC17A8, OR6B1, LNX1, CABLES1, PGCKA1, SLC68A1, OLFML2A, KCNA7, ZBED6, CLIC5, KRTAP1-5, RAP1GAP, NTN1, WWC1, C2CD4D, HAP1, STRA6, BDKRB2, MEOX1, TNNT2, FASLG, ENG, TREML2, MAN1C1, ZG16, FBN3, MEIS3, GUCA2A, USP18, RIT2, SACK1F, DHRS9, PLAC1, IFI44, CMPK2, HSPB1, IFNL3, MAP1LC3B2, SYN1, ARHGAP24, DDR2, CGA, CASS4, EGFR, TINCR, SCIN, C1QA, RFX8, NECTIN3, DPEP2NB, IFNB1, MTNR1B, CLDN11, MAFK, KCNK3, C20orf202, TUBB4A, WNT3A, TINAGL1, SPTA1, MTMR10, NEURL1B, TNC, CFP, ATP1B1, HERC6, IFITM1, DNER, IGFBP3, H1-2, UNC13A, SMIM9, SLC6A12, S100A9, TREM1, GLRX, CLTRN, TMEM130, MX2, IQGAP2, CYP2E1, HSH2D, PRSS23, CRACDL, GREM2, CHODL, NAV3, IGFBP6, STAT1, SLC43A2, MPO, TTR, ME3, RHOV, GDPD5, CIROP, GJB4, TFPI2, SEMA4A, SAMD12, COL26A1, SAMD9L, GADD45G, SP110, ILDR2, CPEB4, PPP1R1A, SLC16A6, RPL3L, CST1, FRZB, CIB4, FAM107B, PSCA, SLC2A5, CPS1, CBFA2T3, TCIM, SLC18A3, EPS8L1, SEMA3B, PORCN, FIBCD1, GALR3, APOC3, RAB39A, H2BC8, CALB2, ACTG2, SIK3, NSG2, PLA2G2F, PLAAT5, TNFSF4, RBP7, APOA2, NKAIN4, CSRP1, RUNX3, TBX20, SPANXN5, CGB3, CLTB, NWD1, PCP4, GPR143, THEM5, OLAH, FAM25C, ZFHX2, ALPL, TLL2, ARHGEF37, CLIP2, TPPP3, HES2, CGB7, FMNL1, RORA, APOL4, VSIG2, KRT86, MRGPRX1, IL11, BCL2, CLDN14, POU2F3, LRRN4, TUBA4A, ATF3, ANKRD33, XG, METRNL, CDYL2, HCRTR1, C1R, PRKCZ, RTL9, RHOBTB3, MTUS1, ISG15, IFITM3, CLC, PTGDR2, ADAP1, GNGT1, LEMD1, NR4A1, BMP6, RASGRP2, EXPH5, HES1, GUCY2F, SRPX2, ADAMTS6, NOS3, KIF17, GJB3, H2BC7, AFF1, SLC25A47, COBLL1, WNT1, FAM167A, TUBB3, IGFBP7, OTOGL, SLC26A7, LGALS12, KCNS3, CEP85, ENDOU, TNFRSF9, ABO, CGB1, KCNJ16, KYNU, TGM1, GDF15, GADD45B, C1QTNF2, SLC30A2, PSG1, CNN1, PDK4, GSTA4, GBGT1, CNTNAP1, RIGI, CDH16, NCF2, MYOZ1, ALDH1A2, NLRP7, DUSP4, EPHA4, IL2RG, PHOSPHO1, IER2, TFRC, ALPK3, RAPGEF3, PLSCR2, SPSB1, CHST15, H1-6, NOG, TCHH, BTG1, DNMT3A, BATF2, CEACAM20, DACT2, ZSCAN4, MYH14, LGSN, DACT1, GGT5, IQCN, MYBPC3, CD14, GFOD1, IFIT1, ALPK2, SLC28A1, CPE, DAPK1, SNAI2, PLCXD2, GOLT1A, TRIM40, NPIPB6, C1S, LEF1, MFSD12, CTRB1, SAA1, BDNF, BST2, SRCIN1, SLC17A4, COL28A1, CCL5, HMOX1, CLEC4M, TLCD5, MZB1, CST4, WNT9B, CCDC33, HLF, CCL25, LHB, C9, RHOBTB1, NLRP10, APOA5, DGKI, KRT81, SMAD7, SEMA3D, ANO1, MYOCD, STEAP4, SAMD9, RTP4, SLC38A2, MYCT1, COL3A1, H3C6, ADGRD1, LRRC37A3, KCTD4, PAEP, OPALIN, TMPRSS3, MT2A, DLGAP1, CSF1R, SGK1, RNF103-CHMP3, DYSF, GARIN1B, H2AC17, FRY, IL4I1, PAPPA2, CREG2, ABI3, FST, IFNL1, KLF4, SERPINC1, FHDC1, HDAC9, SYN3, SLC2A12, AGXT2, USP2, TBX3, ST6GALNAC1, GASK1A, UGT1A7, BASP1, KRT79, INSL4, TNFRSF1B, DPEP2, TMEM140, MAN1A2, ZDHHC1, LAMP3, CRYGN, SHFL, PDGFRB, PMAIP1, C8G, MAOA, YPEL4, IFI27, GRAMD2B, OTOF, H2AC18, MAFA, ACE2, TNR, NANOS2, ZC2HC1C, CCDC68, LGALS13, INHA, HMGCS2, LAIR2, AOC1, DDX60, SH2D5, MS4A10, RAB17, HAS1, PLIN2, PCSK9, COMP, TCP11L2, XAGE3, SPOCK2, ARL9, DAB2, TMEM229B, SOCS1, CORIN, OAS1, COL8A1, CYBRD1, ARHGAP15, SLC11A1, PARP9, RHEBL1, CXXC5, SHC2, CXCL16, PSG5, SLC6A13, XKRX, ASIC3, KHK, TMEM59L, ARHGAP20, PARP12, TMEM74B, PTPRR, ESPNL, NEB, SLC40A1, MUC20, GPNMB, ITGB3, PSG2, GGTLC2, MEPE, GPA33, RSPH14, MT1H, H2AC25, TCHHL1, ST3GAL4, MUCL1, TNF, CX3CL1, STX11, CCN4, GRAP2, IFNL2, TLR3, LZTS3, PLAAT4, CLMB, PPP1R14C, LITAF, EVA1A, NPTX1, LGALS14, APOL1, CCNDBP1, CST2, H2BC4, SLPI, NRARP, CALHM4, KISS1, HTR4, IFIH1, ABCB1, AKR1B15, SLC38A3, S100P, CCL22, SERPINE1, ITGA11, IFITM2, PTPN21, KRT78, CRYAB, SLC16A12, H2AC19, CLDN16, IFIT2, ABTB2, STAT4, TTYH1, MAFF, BPGM, SEC14L5, IFIT3, ANKRD1, SLC25A29, RSPH1, H2BC17, SGSM1, INPP5D, PKD1L3, ESAM, CYP19A1, IFITM10, KRT17, SKIL, ADHFE1, GAST, IFI35, FAM43B, PCDH12, PSG11, SAA2, CST7, MIOX, TRIM73, TRPM1, ANGPT2, ASB2, FBXO32, MS4A15, CARD16, TRIM55, CAPN14, PSG4, KLRD1, FA2H, DDIT3, IRF7, TNNC1, LGALS16, NPPB, RYBP, HOPX, PLSCR1, EPHB2, PRLR, GDF6
Column: mmc3.xlsx-Table_S4-Unnamed_2
Caption: and STBs, similar to trophoblast organoids derived from primary villous placenta80,81 (Figure 6F and **Table S4**)  Table S4. Differentially expressed genes (DEGs), related to Figure 6

Genes (636): SEMA4F, PPP4R4, LY6K, KCNK4, H1-8, FAM167B, NCOR2, SLC6A11, CAV2, PDCD4, UBTD1, NCKAP1L, FRMPD1, LIPK, HS6ST1, KCTD12, TSPOAP1, TNNI2, TMEM45A, P4HA3, CD37, UGT3A2, B3GNT7, CROCC, PLTP, SLC6A16, ADA, AMZ1, C2CD4A, MICAL3, ELANE, GNG4, C2CD4B, BEAN1, LRRC45, PALM, MTCL2, PTGER3, PDE6H, SOBP, MAPT, SFXN3, CCNA1, EXOC3L2, CYFIP2, PCSK1N, CCDC78, NTN4, ABCG4, WNK3, COL4A1, PTGDS, MAP3K15, LOX, GPR150, SERPINB11, TMC3, IL6R, FGFR1, SYT8, ESR1, TACR3, EFNA2, SFTPD, DCST2, TNFRSF11A, PDIA2, CCDC62, CHST10, GRK5, CDHR1, PLCD4, TCEAL3, LHX1, CYTIP, POPDC1, PLPPR2, TUBB6, SLC27A1, EHBP1, DLK2, PDE4B, PAG1, SEMA4C, ANKRD53, KCNIP3, CYP39A1, ASIC1, PLXDC2, TMEM156, MAP3K5, LY6D, ALOX15B, SHF, EPOR, LY6E, FOSL2, CCR1, TMEM240, GAA, TMEM74, KIF12, TNNT1, APBB1IP, FPGT-TNNI3K, AQP2, RASGEF1A, ICAM2, TLX3, SEPTIN3, CERCAM, CXCR4, FAM174B, SLC5A5, CLEC11A, MRLN, VAX2, CA2, ELMOD1, SPNS2, DSG3, S100A5, SARDH, TDRD5, PNCK, SASH1, FAT2, PROS1, KRTAP29-1, CXCR2, SEPTIN9, FAM171A2, ACAN, COL6A6, ANPEP, DNM2, TTYH3, ADAM28, IL1R2, S100A4, PPM1L, SCARF2, NBPF20, CNTNAP3C, P3H3, ELOVL2, ARHGEF16, FGFRL1, CD8A, LOXL1, GRIN2D, KRTAP17-1, LIMS2, CCN6, SLC28A2, BMP2K, KCNQ1, P2RX6, LINGO1, ODC1, PIPOX, ACVR1C, PCYOX1L, TRIQK, HLA-G, HBZ, LTK, NBPF1, CDKL2, SCUBE1, C8orf88, LGI4, SLC5A11, LRRC3, P4HA1, IL1R1, SLC2A13, ETV1, STARD5, WNT7A, ANO7, CYS1, MINDY4, COL9A3, SELENOM, ANKRD22, MAGED4, EFNA4, HYKK, PCDH17, AMIGO2, CSH1, MARVELD1, LMAN1L, RAC3, BTN3A2, CACNB1, LRCOL1, SOWAHD, ASMT, SDK2, SYNE4, NXPH3, PXDN, RET, DLX6, PAX8, TCF7L2, GRK3, TMC8, ZNF608, ALDH2, FRMD3, CAV1, RAP2B, HOXC9, CCNE1, DHRS3, CD7, GPX8, CCDC107, NOTCH2NLC, SLC35D3, MMP2, TSC22D3, IGSF8, TCEAL4, GPR132, SMAD3, REPS2, DIO2, RUNDC3A, RFPL4B, SLC25A15, JAM3, SYNE1, COL6A2, CPXM1, CALHM5, COL27A1, PRKD3, ICAM1, ADAMTS7, PRDM16, CHRM5, DRC1, FSTL3, ITSN2, MGAT5, PADI4, MMP25, GATA5, HOXA13, HSPG2, ADAP2, OPRK1, C3orf18, BRSK2, PGM2L1, PADI1, TNFRSF8, IL2RB, MSRB3, LDLRAD3, ADRA2B, ITGA1, DNAI3, DENND2A, SLA, GJA5, SPON2, PHACTR3, IKZF3, PCSK5, CNTNAP3, CD72, NYAP1, EPO, TPGS2, LIX1L, ALG9, SYNE3, CLEC18A, IFNAR2, CYYR1, NCS1, TTLL10, HEG1, AFAP1L1, KREMEN2, GIPR, PRSS21, SLC4A7, PLXNB2, DOK2, CHST7, ITGA5, SIDT1, CCDC134, HEYL, SLC25A27, HBQ1, SLC25A48, PLPPR3, SPARC, CYP26B1, COXFA4L3, ST6GAL1, NR2E3, AGPAT4, CLCA2, TET3, PRR29, DLX5, IL6ST, ABCA12, TEAD2, SULT1B1, ST6GALNAC4, GRIN3B, ELFN1, PSMB9, LSP1, ADH6, DNAJB13, FLYWCH2, SMIM1, FAM110B, JAG2, PHYHIP, ALOX5AP, SNTA1, UBE2U, TUBAL3, CCNO, ASAP3, NOTUM, SLC8A3, SERPINB12, ICAM5, HUNK, CCDC88A, MFAP2, OXCT1, MYL3, TMEM31, ERBB2, RCN3, MAMSTR, MGAT5B, ICOSLG, FAM81A, PRUNE2, RECK, GOLGA8R, SIT1, NPAS1, SLC16A3, ARHGEF25, MILR1, FBXO2, RGS11, NIPSNAP3B, NECAB1, CMTM3, CHSY3, MCAM, LZTS1, TMC6, MGAT3, IRS4, COPZ2, SLCO4A1, HIP1, KIF19, NRXN2, PPFIBP2, NHS, COL21A1, PDIA5, SOX8, GATM, PDGFRA, TOGARAM2, PDZD7, TLR6, HAGHL, SLC1A7, IGSF9B, POGLUT2, SPRY3, KISS1R, SERPINB7, LIPA, EFNA5, VEPH1, CFAP96, FBXO27, PTH1R, GALK1, SGCB, GCH1, AHRR, ASCL2, IGFBP2, KCNAB2, SULT1A1, REM2, FAM163A, EFNA1, DENND6B, ZG16B, ITGAM, MUC4, AHNAK2, PECAM1, TRIM47, FKBP7, SEMA4B, TSPO, CD276, ICA1L, TH, OR2AT4, GPR32, EMP3, RASGEF1C, GP1BA, HS3ST3B1, ANTXR2, TNFAIP6, MT1M, PTGER4, BOC, AQP1, ATXN1, TMT1A, NGFR, ARHGAP33, SHOX2, ISM2, SLC10A4, PPP1R18, EFEMP2, P3H1, TSHZ1, JAZF1, KIF5A, CAPN12, THBS2, NCKAP5, AFAP1, CRABP1, FHOD3, DRAXIN, DKKL1, MYL4, GNAO1, FRMPD3, NBPF12, LTBP4, PLAC8, PAPSS2, IL20RA, NHLH2, LIPM, RIMKLA, ADGRG6, CFAP107, ADAM19, BCAR3, AAMDC, PTK2B, MEX3B, LY6L, MAGED4B, TMEM91, PLOD2, TRO, SLC6A17, COL11A1, TRIM46, PCOLCE2, TP53I11, AADACL3, NBPF19, SPMIP8, LMO2, AQP9, TBC1D26, SNAI1, RAB3C, CXCL14, FRMD1, DAW1, TMEM121, PTPRE, CERS6, LRRC63, P4HA2, EFNA3, DLX4, HLA-DOB, HCN2, OTULINL, SH2D3C, RBP4, ARHGAP4, DBH, KCNJ5, SLC2A6, SNTG1, MAPK11, APBA1, CFI, ATOSB, VPS37D, FLT4, PPFIA4, RIMBP3, MAP1A, PXYLP1, IZUMO4, DDIT4L, NCALD, MAPK12, SEMA6B, ATP8B3, CAVIN3, GTSF1, C1orf167, PRR33, RALBP1, EPHB3, CKAP4, RCOR2, ACOX2, FOXO1, PDGFRL, RTN4R, SLCO4C1, IL10RA, CORO1A, PRSS22, SMIM10L2B, LCNL1, MST1, VCAN, MDGA1, WDR93, LRRC8C, PSMB8, AGXT, KCNE2, CPED1, LGALS1, LRFN5, SYCP2, CAPN11, C1QL4, LVRN, HMCN2, TAP1, MAMDC2, FGG, PDE4A, ARL14EPL, CMKLR2, CFAP99, THBD, GBP4, LHFPL6, SH2D2A, LRRC32, ARHGAP31, RRAS, PSTPIP1, EGF, OXGR1, STOX2, DEF6, NRIP1, DES, MAPK8IP2, PRTN3, SEMA3E, RNF157, C1orf105, MYMX, SMIM45, IGF2, ADGRG3, PIERCE2, APLP1, VWF, LRRC34, EFNB1, SERTM2, LAMA4, LDLRAD2, NEO1, HAPLN3, AIF1L, GPC1, NES, ADAM33, TTC39C, GALNT1, NOTCH2, CHRNE, CSH2, ANKRD24, SIM1, SLC29A1, SERPINB5, ANG, CRABP2, TRIL, TSPAN11, NEXN, SLCO2B1, PLOD1, NFIA, CATSPERQ, B3GALT2, GOLGA8Q, ADAMTS4, LMO1, SEPTIN5, KIF26B, ALDH8A1, PAPLN, CACNA1H, MTSS2, DEPDC7, GALNT3
Column: mmc3.xlsx-Table_S4-Unnamed_3
Caption: and STBs, similar to trophoblast organoids derived from primary villous placenta80,81 (Figure 6F and **Table S4**)  Table S4. Differentially expressed genes (DEGs), related to Figure 6

Paper: PMC9671691
